Gene lists read by software from the paper's tables and supplementary files (Rummagene). Names were converted to human gene symbols, whatever the organism studied; row order is not kept.

Genes (6): PSEN1 APP CTSB APOE MAPT PSEN2
Column: 40120_2020_Article_218.nxml--Targeted_genes_for_CRISPR-Cas9
Caption: been applied to correct certain gene sequences and demonstrated significant consequences for AD (Table **1**)  Clinical trials with CRISPR-Cas9 for Alzheimer’s diseaseAPPAPOEPSEN1PSEN2APPSPSEN1M1MAPTBace1

Paper: PMC7606404
